Paper: PMC3432194
Source: Rummagene, which extracts columns of genes from supplementary tables. Genes are given as human symbols even where the study used another organism, and not in the table's order.

Column: tp201280a.nxml--Gene_symbol
Caption: rank is second when the WTCCC data is merged with the NIMH-EA data (see **Table 3**)  Top genes from epistasis network centrality of combined WTCCC+NIMH GWASDAPANK3FHL2ARAP2ZIC1SUDS3DGKHOR7E156PTDGKLF6KMORRAGCWDR27GALNTL4ODZ4LAMP3GPR65POGKLMO4SOCS6GNA14RNASE1GOLIM4GABRB1MSR1CSMD1CHD1LDOCK1DAB2IPCLSTN2LOC732275ADRA2AGCNT1C14orf106POT1CEP290COL15A1INADLSLC10A2C1orf94MC4RADRB2MIR101-1OGFRL1C18orf34LOH12CR1ELMO1
Genes (44): ADRA2A, ADRB2, ANK3, ARAP2, BORCS5, C1orf94, CCDC178, CEP290, CHD1L, CLSTN2, COL15A1, CSMD1, DAB2IP, DAP, DGKH, DOCK1, ELMO1, FHL2, GABRB1, GALNT18, GCNT1, GNA14, GOLIM4, GPR65, KLF6, KMO, LAMP3, LMO4, MC4R, MIS18BP1, MSR1, OGFRL1, PATJ, POGK, POT1, RNASE1, RRAGC, SLC10A2, SOCS6, SUDS3, TDG, TENM4, WDR27, ZIC1

Column: tp201280x3.xls-WTCCC_NIMH-EA-Unnamed_2
Caption: Click here for additional data file
Genes (192): ABL1, ADAM29, ADRA2A, ADRB2, AGT, ANK3, ANKRD18A, ANO3, APPL2, ARAP2, ARPP21, ATP2B1, BAZ2B, BMS1, BORCS5, C1orf94, C3orf38, C4orf33, C9orf72, CADM2, CAV3, CCDC178, CCDC81, CDH10, CDH16, CDH18, CDH2, CELF2, CEP290, CHD1L, CLEC14A, CLSTN2, COL15A1, COL18A1, COX7C, CPNE8, CSMD1, CSMD3, CTNNBL1, CXCL13, CYSLTR2, DAB2, DAB2IP, DACT1, DAP, DGKB, DGKH, DLK1, DOCK1, DOCK2, DPH6, DPP6, DSEL, DTNBP1, DUSP4, EDEM1, EDIL3, ELAC2, ELMO1, EML6, ENSA, EPB41L4A, EPHA5, FABP5, FAM50B, FAR2, FAT3, FBXW11, FGD5, FGF12, FHIT, FHL2, GABRB1, GABRG3, GALNT18, GCNT1, GNA14, GOLIM4, GPR65, GRIK2, GRIN3A, HDAC4, HOXA6, HRH2, ID2, IFNA8, IFT140, IPMK, IRF8, ISCA1, KARS1, KLF6, KLHL6, KMO, LAMP3, LCORL, LMO4, LRATD1, LRATD2, LRP1B, LRRC20, LRRTM4, LZTS1, MC4R, MIS18BP1, MPDZ, MPP7, MSR1, MYOM2, NAPG, NELL1, NGRN, NPL, NPSR1, NSG2, NTSR1, NUDT12, OGFRL1, OR4C13, OR6C68, OTOL1, PATJ, PCNX2, PLAA, PLLP, POGK, POT1, PPARGC1A, PRICKLE1, PSME4, PSORS1C1, PTPRD, PTPRK, QKI, RIOK2, RIOK3, RNASE1, RNF216, RPS27, RRAGC, RREB1, SACK1B, SDK1, SELL, SHTN1, SLC10A2, SLC22A16, SLC24A2, SLC24A3, SLC38A2, SLC39A10, SLC6A15, SLITRK5, SNRPN, SNTG1, SNX16, SOCS6, SORCS1, SPOCK1, SPRED2, SPTLC3, SRSF5, ST6GAL2, STAB2, STMN2, SUDS3, SULF2, SYBU, SYDE2, SYT1, SYT17, TBC1D15, TBCK, TCERG1, TDG, TENM4, TENT2, TMC8, TMEFF2, TMTC2, TNFSF4, TRHDE, TSLIG3A, TSNARE1, USP1, WDFY4, WDR27, WWOX, ZIC1, ZNF385D, ZNF507, ZNF800

Column: tp201280x2.xls-NIMH-EA_top200_SNPRANK-Unnamed_2
Caption: Click here for additional data file
Genes (193): ABHD2, ACO1, ACTBL2, ADAMTS9, AGR3, ALOX5AP, ANO5, ARAP2, ARHGEF12, ARL8B, ATP1B1, ATP2B2, ATRNL1, B3GALT5, B4GALT1, BANK1, BCHE, BICD1, CA10, CA8, CAMK1D, CAMTA1, CCDC178, CDH10, CDH6, CDH7, CDH8, CDH9, CDON, CEBPD, CFAP221, CFAP54, CMAS, CMTM7, COA1, COL4A3, CRNN, CTIF, CXCL12, CYP2C19, DDX60, DGKB, DIAPH3, DIS3L2, DLG2, DOCK10, DOCK2, DSEL, DUSP10, DUSP6, EEF1A2, EEF2KMT, ELAVL2, ENSA, EPB41L3, EXOC2, FAM167A, FANCL, FBXO33, FGF18, FHIT, FYN, GABRB1, GNAL, GNPDA1, GRIN3A, HADH, HLA-E, HPSE2, ID4, IKZF2, IL15, ITGBL1, KCNK2, KCNQ5, KCNT2, KIF2A, KPNA1, KRTAP17-1, KRTDAP, LMO1, LPAR3, LRRC4C, LRRC7, LRRN2, LRRTM4, LRTOMT, LTF, LYZL6, MC4R, MCPH1, MON2, MS4A4A, MTRF1L, MYH13, MYO3B, MYOM2, NCR2, NEIL3, NEO1, NLRP1, NOL4L, NPAS3, NPC1, NR2F2, NR3C2, NRSN1, NUF2, OLFM1, ONECUT1, OR4A15, OR4C12, OR4C46, OR5K4, OR6C68, OXTR, PATE2, PCDH7, PDHX, PGR, PLCE1, PNOC, POTEE, PPP2CA, PRKN, PTPRU, RALA, RAPGEF1, RAPGEF2, RAVER2, RBFOX1, RCN1, RFX4, RNGTT, ROBO2, RPS27, RPS29, RSPO2, RXRA, SATB1, SDK1, SEC23B, SEC61A1, SEL1L, SESN3, SGO1, SLC35B3, SMAD6, SMARCAD1, SMIM21, SNRPB2, SNRPN, SPACA3, SPIB, SPTLC3, ST3GAL1, STARD3NL, STT3B, SUCLA2, SULF1, SUMO1, SYBU, SYT1, TATDN2, TBC1D15, TBCEL, TDRD3, TECRL, TENM4, THRB, TIAM1, TIFAB, TMEM100, TMTC2, TNFAIP3, TNP1, TRPA1, TTC29, TUBB8, TWIST2, UBR3, UGGT1, UNC80, USF3, USP24, UTP18, VEZT, VRK2, YTHDC2, ZNF322, ZNF804A, ZPLD1, ZSCAN9

Column: tp201280x1.xls-WTCCC_top200_SNPRANK-Unnamed_2
Caption: Click here for additional data file
Genes (193): ABL1, ADAM29, ADD1, ADRA2A, ADRB2, AGT, ANK3, ANO3, APPL2, ARAP2, ARL15, ATP2B1, BHLHE40, BMS1, BORCS5, C1orf94, C3orf38, C4orf33, C9orf72, CAPRIN1, CAV3, CCDC102B, CCDC81, CD83, CDH10, CDH11, CDH16, CDH18, CDH2, CELF2, CEP290, CHD1L, CLCNKB, CLEC14A, CMPK2, CNIH3, CNTNAP4, COL15A1, COL18A1, COX7C, CRYBA4, CSMD1, CSMD3, CTNNA2, CXCL13, CYSLTR2, DAB2, DAB2IP, DACT1, DOCK1, DPP6, DTNBP1, EDEM1, EDIL3, ELMO1, EML6, EPB41L3, EPB41L4A, EPCIP, EPHA5, FABP5, FAM50B, FAR2, FAT3, FBXW11, FGF2, FHIT, FHL2, GABRB1, GABRG3, GALNT18, GARRE1, GCNT1, GFI1B, GNA14, GOLIM4, GPR65, GRIK2, GRIN2B, HOXA6, HRH2, ID2, IFT140, IPMK, KARS1, KCNC2, KLF6, KLHL6, KMO, LAMP3, LCORL, LEP, LIPN, LMO4, LMO7, LRATD1, LRATD2, LRP1B, LRRC20, LRRC4C, LZTS1, METTL22, MIS18BP1, MPP7, MSR1, MSX2, MTCH1, MYT1L, NEDD1, NEIL3, NELL1, NGRN, NSG2, NTSR1, OGFRL1, OR4C13, OTOL1, PATJ, PIEZO2, PLAA, PLLP, POPDC1, POT1, POTEA, PPARGC1A, PRDM6, PRICKLE1, PSME4, PTPRD, PTPRK, QKI, RBM19, RHOH, RIOK2, RIOK3, RNASE1, RNF216, RRAGC, RREB1, SDK1, SELL, SLC10A2, SLC22A16, SLC24A1, SLC24A2, SLC24A3, SLC25A13, SLC38A2, SLC39A10, SLC6A15, SLITRK5, SMARCA2, SNRPN, SNX16, SOCS6, SORBS1, SORCS1, SORCS2, SOSTDC1, SPOCK1, SPTLC3, SRSF5, ST6GAL2, STAB2, STMN2, SUDS3, SULF2, SYDE2, SYNCRIP, SYT17, TBCK, TCERG1, TDG, TENM4, TFEB, TMC8, TMEFF2, TMEM132E, TMEM200A, TMTC2, TNFSF4, TRHDE, TSLIG3A, TSNARE1, USP1, WDFY4, WDR27, WWOX, ZIC1, ZNF385D, ZNF507, ZNF521, ZNF800
